Paper: PMC10844489
Source: Rummagene, which extracts columns of genes from supplementary tables. Genes are given as human symbols even where the study used another organism, and not in the table's order.

Column: fimmu-15-1258740.nxml-Table_2-Enzymes
Genes (5): USP11, USP14, USP10, CYLD, USP38

Column: fimmu-15-1258740.nxml-Table_3-Enzymes
Genes (5): USP10, USP36, USP9X, USP14, USP20

Column: fimmu-15-1258740.nxml-Table_4-Enzymes
Genes (6): USP16, USP47, USP8, USP7, CYLD, USP25

Column: fimmu-15-1258740.nxml-Table_5-Enzymes
Genes (5): USP4, USP15, USP10, USP37, USP18

Column: fimmu-15-1258740.nxml-Table_6-Enzymes
Genes (6): USP39, USP9X, USP10, USP50, USP7, USP14

Column: fimmu-15-1258740.nxml-Table_8-Enzymes
Genes (9): USP20, USP14, USP4, USP33, USP21, USP19, USP22, USP2, USP7

Column: fimmu-15-1258740.nxml-Table_9-USPs_and_Diabetic_Retinopathy
Genes (11): USP1, USP36, USP14, USP15, USP8, USP30, USP5, USP10, USP9X, USP7, USP22

Column: fimmu-15-1258740.nxml-Table_10-Enzymes
Genes (6): USP10, USP2, USP22, USP15, USP18, USP14
